Paper: PMC3815683
Gene lists read by software from the paper's tables and supplementary files (Rummagene). Names were converted to human gene symbols, whatever the organism studied; row order is not kept.

Column: v1.xml-Table_2-Gene
Genes (17): SRC, PRKCG, DAOA, GRIN1, PPP1CA, GRIN2B, FYN, GRIN2A, PPP1R1B, DTNBP1, PTPN5, NRG1, ZDHHC3, PPP1CB, DISC1, PPP1R9B, PPP1CC

Column: v1.xml-Table_3-Gene
Genes (7): GRIN2B, PPP1R9B, NRG1, DISC1, PPP1CC, PPP1CA, GRIN2A
